Paper: PMC9673181
Gene lists read by software from the paper's tables and supplementary files (Rummagene). Names were converted to human gene symbols, whatever the organism studied; row order is not kept.

Column: 4983532.f2.docx-0-Table_S1_Tumor_hallmark-related_signatures_used_in_this_study
Caption: Table S1: Tumor hallmark-related signatures used in this study. Table S2: the cell type gene sets used for immune cell infiltration analysis. Table S3: immune signatures used in this study  Click here for additional data file
Genes (667): EIF4EBP1, HNRNPU, SRPK1, DTX2, WNT11, FAT2, MLXIP, SLC2A1, CNTN6, EIF3B, ESPL1, PDK1, CSNK1D, HES4, USP1, PSMD8, EIF1AX, TFDP2, TBK1, CDKN2C, FZD9, BUB1B, YWHAB, FGF17, DLL4, TGFB3, JAG2, MDM4, SFRP4, PWP1, EPRS1, ANPEP, EGFL7, KRT19, TAOK2, ACVR2A, ANAPC4, CDH1, VEGFC, TFDP1, PRKAR2A, PGK1, MRPS18B, BUB1, RFNG, NGF, TARDBP, CRB2, NF2, RPS6KA1, MRPL23, ADAM10, ERF, LGR5, CCNE2, E2F4, SKP2, RPL6, HES2, TRIM28, RBX1, LLGL1, TLE2, PDGFD, DTX4, MAD2L2, DEPDC5, WNT8A, KPNB1, SNRPG, ARRDC1, CFL1, HNRNPC, AP3S1, MYC, SNRPD1, AP2M1, NFKBIB, TNFRSF1A, DTX1, MFAP5, TYMS, DNER, PIK3R1, MAP3K7, GADD45A, WTIP, ETF1, WNT9B, AJUBA, GRB2, HDDC2, CUL3, CTNNB1, NDUFAB1, DLL1, NOLC1, FZD5, WNT1, FZD1, MDM2, MNT, PPP2R1A, FGFR2, CREBBP, PAK4, NOP56, DVL2, MFNG, DCHS1, CAB39L, SNRPA1, JAK2, RPS6KA3, PABPC1, ECSIT, KSR2, FGF2, FZD3, RFC4, WNT8B, NFE2L2, FBL, CLNS1A, TGFB2, CHD4, TLE1, SMAD2, WNT6, LRP6, WNT7A, PSEN1, PLCB1, ATR, PKMYT1, UBE2L3, KARS1, MCM4, PRKAA2, DDX21, AMER1, CDC23, CHEK1, GADD45B, CDK2, MAD1L1, FOXF1, HDGF, AKT3, RPS6KB1, DBF4, CCT2, SMC3, PSMD3, YWHAE, CCNA1, EEF1B2, MCM2, CAMK4, THBS2, CSTF2, FRAT2, UBE2E1, MRPL9, TTK, STK3, AKT2, MAP2K3, CCT5, CLDN3, MYCL, XPO1, WNT5B, IRS2, PCBP1, PPP2R1B, TCP1, TUFM, PRDX3, RNPS1, STARD7, MXD1, SKP1, JAG1, TWIST2, RPS5, SRSF2, FASLG, PIN1, E2F1, RAF1, DTX3L, DEPTOR, CAB39, XRCC6, PTEN, SF3A1, ATM, CNBP, PRKDC, NOP16, MFAP2, MAX, DUSP3, SF3B3, CSNK2B, NOTCH2, CDC6, TGFBR2, PSMA1, SNRPB2, HNRNPA1, LATS2, WNT4, KPNA2, PITX2, FGFR1, ORC2, CDC26, CCNA2, CCNE1, SRM, SOST, MXI1, NCOR1, LFNG, C1QBP, NCSTN, FAT3, ADCY2, VDAC3, TCF7L2, SFRP1, AKT1S1, GADD45G, RIPK1, PTPN14, STAG1, ATF1, GSPT1, TGFBR1, PIK3R2, CD44, CCND1, ABCE1, DLL3, EIF3D, ZEB2, CCNB3, EIF4E, PLK1, ANAPC2, SSBP1, DKK1, GATA6, STAT2, ITPR2, GNGT1, EIF4G2, NPRL2, MCM7, PPIA, FZD2, NUMB, WIF1, HES3, PSMC4, CDC45, SSB, SMARCC1, DKK2, HMCN1, ZEB1, ZNRF3, PTGES3, TEAD1, CLDN4, ORC6, SFRP5, VDAC1, TCF12, MAPKAP1, PSENEN, CIRSR, SRSF7, PHB2, HSP90B1, SPRED1, DAPP1, CCNH, XPOT, VIM, AXIN1, SNRPA, RPL18, EXOSC7, MCM3, U2AF1, HSPE1, COX5A, NAP1L1, LIMD1, NOTCH4, IMPDH2, MOB1A, SPRED2, WNT16, ACP1, EIF2S1, MAP2K6, G3BP1, CDK4, LDHA, VEGFD, THY1, ODC1, SPEN, CCND2, TGFB1, DEK, RRP9, KDM5A, UBE2D3, DDIT3, CXCR4, ERH, POLE3, RPTOR, COPS5, PROM1, CCNB1, SRSF3, SMC1B, STK11, GNL3, DHX15, VEGFA, HRAS, TEK, FGF22, HNRNPA3, KSR1, CDKN1A, ARF1, RIT1, NDP, CLDN7, SFRP2, NPRL3, MMP2, FZD4, CDC20, PGF, RSPO1, PTTG2, TEAD2, SAV1, ANGPT2, RPL14, ILF2, CRB3, CDC14B, TXNL4A, CSNK1E, WNT2, HNRNPD, ANAPC10, E2F5, RAC1, RB1, RACK1, RBPJ, ZBTB17, PRKAG1, RBL2, TRA2B, ANGPT4, PSMB3, ORC4, MKNK1, MAML3, RNF43, CUL1, AKT1, HPRT1, ACACA, ORC3, CDKN2B, MAPK9, MAPK1, APH1B, ACVR1B, MXD4, APC, IL2RG, MAML2, GRK2, NRARP, TCF7L1, ANAPC1, CDC16, CCT4, PDGFC, TAGLN, EIF3J, CNTN1, LSM2, CDKN2D, HEYL, CHD8, RPS10, WNT7B, TRAF2, SNRPD2, PABPC4, LLGL2, RICTOR, FGFR3, PSMA2, NHP2, CBX3, HEY1, FAT4, IGDCC4, CCNB2, SMAD3, TEAD3, FGF6, MLXIPL, PEBP1, PA2G4, TAOK3, FZD7, WEE1, CDC25C, CDK1, RHEB, DAB2IP, FZD6, CYC1, ANGPT1, MAML1, ORC5, RPL34, UBA2, MXD3, SNRPD3, NCK1, WWTR1, SYNCRIP, WNT10A, MGA, CDKN1C, ABL1, SQSTM1, PLCG1, WNT10B, SET, E2F3, TLE4, NPM1, MMP1, SMAD4, ACTR2, CDC27, MTOR, CDH5, PEA15, ANAPC13, STK4, RPL22, RALB, AXL, ITCH, LEF1, MYD88, RPS3, SHOC2, ORC1, DCHS2, YWHAH, MLX, THEM4, MAPK10, HES1, YAP1, PSMA4, CDKN2A, RRM1, CCND3, FAP, SRSF1, PIK3R3, CDC7, SAP30, CALR, DCLK1, ROR2, TSC2, LGR4, SLA, FZD8, DTX3, ARHGDIA, TSC1, PDGFB, CCT3, PHB1, GNA14, MLST8, MYCN, SERBP1, HSPD1, DUT, E2F2, NCBP1, SFN, ANAPC5, CDC14A, NUMBL, FAM120A, IARS1, NOD1, HDAC2, BUB3, PSMD7, FGFR4, NOTCH3, HIPK2, TCF7, EIF4A1, LCK, FZR1, MAD2L1, PTPN11, ARPC3, PLA2G12A, UBE2N, PFN1, SCRIB, FZD10, INPP4B, YWHAG, MOB1B, TAOK1, SOX17, HDAC1, CDKN1B, EIF4H, PSMA7, RBL1, APH1A, STAG2, LSM7, WWC1, MCM6, RUVBL2, CTBP1, IFRD1, RANBP1, DDX18, YWHAZ, CDK7, PSMD14, CRB1, PSMC6, PSEN2, PRKCB, RSL1D1, YWHAQ, HSP90AB1, SOX18, WNT3A, CDC25B, SMC1A, HEY2, VBP1, SPRED3, ANAPC11, ACTR3, WNT5A, NCBP2, CDC25A, DKK3, CCT7, EP300, GSK3B, SNW1, ADAM17, FRAT1, IL4, NANOG, EFNB3, TOMM70, MCM5, CHEK2, AIMP2, HNRNPA2B1, PPP1CA, MKNK2, EIF2S2, NME1, PIKFYVE, FHL1, DVL3, RPS6, AXIN2, RBPJL, WNT9A, DLK1, LRP5, CTBP2, VEGFB, EGFR, FBXW7, CANX, NOTCH1, TLE3, PSMA6, PSMB2, ANAPC7, PCNA, LOXL2, FAT1, CDK6, IRAK4, GLO1, CTPS1, RAD23B, CAD, KEAP1, GOT2, SOX9, TRIB3, PSMD1, DVL1, PDGFA, RAD21, PPM1G, CLTC, HNRNPR, PRPS2, POLD2, DKK4, PRPF31, APEX1, PIK3CB, LZTR1, LATS1, TIAM1, NCOR2, H2AZ1, KAT2B, VAV3, PTTG1, EPCAM, TP53, TWIST1, PRDX4, RPLP0, PORCN, SLC25A3, RAN, RPS2, PIK3CA, HES5, TEAD4
